Paper: PMC11408723
Gene lists read by software from the paper's tables and supplementary files (Rummagene). Names were converted to human gene symbols, whatever the organism studied; row order is not kept.

Column: 41467_2024_Article_52283.nxml-Table_1-Symbol
Genes (28): FYN, PCED1B, CHI3L2, CD82, TP53I11, RETREG1, LCK, FAR2, RUNX3, BACH2, RCAN3, HAL, DENND2D, BASP1, IL32, S100A8, RHOH, CD226, NFE2, DIPK1A, TTC39C, ART4, CDC25B, DGKA, CD3D, CLEC2D, SCML4, CD28

Column: 41467_2024_Article_52283.nxml-Table_1-Gene
Genes (28): FAR2, LCK, TP53I11, DIPK1A, BACH2, IL32, BASP1, NFE2, CDC25B, CD28, DGKA, CD226, TTC39C, RETREG1, FYN, RUNX3, CLEC2D, HAL, DENND2D, CD3G, CD82, CHI3L2, RHOH, PCED1B, S100A8, RCAN3, SCML4, ART4

Column: 41467_2024_52283_MOESM4_ESM.xlsx-Supplementary_Data_1-Unnamed_1
Genes (44): TTC39C, CDC25B, PFDN1, HAL, RIPOR2, DGKA, CD28, RUNX3, HAPSTR1, BASP1, NFE2, NR3C1, ART4, DENND2D, TP53I11, EHD1, RETREG1, SMAP2, S100A8, CD82, RCAN3, SEC14L1, CHI3L2, TNRC6B, CD226, IL32, PCED1B, CLEC2D, LCK, FYN, RNF10, GRK5, LPIN1, UBE2D3, RHOH, MAP4K4, CD3D, FAR2, SCML4, DIPK1A, USP7, MICAL2, PIP4K2A, BACH2

Column: 41467_2024_52283_MOESM4_ESM.xlsx-Supplementary_Data_1-Unnamed_3
Genes (56): DENND2D, CD28, SLFN5, DGKA, TTC39C, HAPSTR1, PCED1B, LCK, USP7, FAR2, BASP1, RNF10, SMAP2, ARHGEF3, S100A8, NR3C1, HAL, SCML4, ART4, UBE2D3, DENND3, SEPTIN9, EHD1, RHOH, CD226, DIPK1A, TP53I11, BACH2, TNRC6B, NFE2, ITPKB, SEC14L1, PLCG1, IL32, CHI3L2, LPIN1, RCAN3, RETREG1, FYN, RIPOR2, ECE1, CD3G, PIP4K2A, CD82, CDC25B, MICAL2, GRK5, BCL11B, CYSTM1, RUNX3, TET3, TIMP2, MAP4K4, PRKCH, CLEC2D, ITPRIP

Column: 41467_2024_52283_MOESM4_ESM.xlsx-Supplementary_Data_5-Unnamed_1; 41467_2024_52283_MOESM4_ESM.xlsx-Supplementary_Data_5-Unnamed_6
Genes (14): CBX6, MMP16, KSR2, NEK10, EIF4B, GRIK3, CAMTA1, MTCL1, ALX4, INSYN1, EXT2, APOBEC3A, SLIT3, STK31

Column: 41467_2024_52283_MOESM6_ESM.xlsx-Figure1B-Unnamed_13
Genes (201): CISH, BLM, CLEC2D, PCNT, MEAK7, TNRC6B, MGAT4A, SH2D3C, LTBP1, DUSP2, CHD7, KIAA1671, VILL, SLC2A9, HTT, STK17B, ZAP70, PIK3AP1, METTL9, GNG7, OLR1, HIPK2, IL32, RLIG1, RHOH, EPHB6, MYL12A, TRAPPC10, TTC39C, KSR1, GRAP2, ZHX2, NPHP4, TNFAIP8, LZTFL1, PSMD13, WEE1, IQCN, HLA-E, DIPK1A, BACH2, RREB1, SMG6, RUNX3, ZC3H3, BCL2, LPCAT1, HABP2, MARK3, HLA-A, SLC44A2, TNFAIP3, ABCG1, BCL11B, AQP8, PXN, RPTOR, RPS6KA2, RCAN3, PDE7A, PNPLA2, GIMAP7, MGLL, PPP2R5C, RHBDD1, CPNE7, CD3E, MSL3, LRPAP1, ITPKB, SMARCA2, SVIL, RIPOR2, VPS13D, FBXW7, APBA2, BRD9, S100A8, CCR7, HRH4, PNKD, SIT1, RCAN2, SDCCAG8, COL18A1, LAX1, CD81, TRIM27, LMTK2, CDC25B, SLC15A4, ZNF589, MYH9, ACOT11, RCVRN, LCK, MS4A3, CTSG, CTLA4, PARP10, NLRC4, CD28, TIGIT, PRKAG2, CSTA, MYB, LDLRAD4, CD226, BIN3, HLA-B, MED15, TBCD, PITPNM2, ITK, MTURN, TC2N, IL6ST, CHI3L2, ITPR1, HMBOX1, CD6, LAMA3, DGKA, PTCRA, EPGN, CD82, CACNA1C, PASK, PDE4D, NDST1, RABGAP1L, PATL2, TXK, CLASP2, CCDC40, CCDC57, AEBP2, ZBTB7B, BCL11A, QPCT, GIMAP4, MYOM2, UBASH3A, LDLRAP1, RPA1, DTX1, RUFY3, STAT3, LRRFIP1, NSMCE1, ARHGEF7, CD247, PTGFRN, B2M, FMO1, DYRK4, KLF13, SLC10A1, IKZF1, CDKAL1, IL40, FCRL3, BTLA, TSHR, TRIO, LTA, ZNF423, CLK1, AGPAT3, ANKFY1, LMTK1, ZBTB18, ENO1, ZSCAN25, FYN, SUSD4, TESPA1, ITM2C, FAM168A, TIMP2, MAN1C1, PRRC2B, FBLN7, NLRC5, XXYLT1, CHFR, RANBP3, UMAD1, EPS15L1, LTF, PARP11, SKI, IL7R, FOXK2, FOXK1, DEFA4, ARID5B, PRKCZ, GCA, ZNRF2, WDR37
